Paper: PMC3799431
Gene lists read by software from the paper's tables and supplementary files (Rummagene). Names were converted to human gene symbols, whatever the organism studied; row order is not kept.

Column: supp_gkt658_nar-00868-x-2013-File011.xls-Feuil1-Supplementary_Table_3_Genes_coordinately_regulated_by_SF-1_knockdown_and_overexpression
Caption: Supplementary Data
Genes (22): ABCB4 ADAMTS9 C2CD2 CADPS CYP19A1 EDNRA ELOVL3 FBN2 GPR83 ID3 IGFBP5 IQGAP2 KIT LRRC17 MATN2 PCOLCE2 PHLDB2 RGS5 S100A4 SHOC1 TFPI2 TMEM163

Column: supp_gkt658_nar-00868-x-2013-File012.xls-genes-Unnamed_0
Caption: Supplementary Data
Genes (1063): ABAT ABCA10 ABCA9 ABCC6 ABCG2 ABHD12 ABHD12B ABLIM3 ACAP2 ACBD5 ACBD6 ACE ACER2 ACP3 ACP6 ACP7 ACSM6 ACTR3 ACVR1C ADAM17 ADAM2 ADAMTS16 ADAMTS6 ADCY2 ADGRL2 ADGRL3 ADRA1A AFF1 AFF2 AFM AGAP1 AGBL3 AHR AIM2 AKAP12 AKAP7 AKR1C3 AKR1D1 AKR1E2 AKT3 ALDH7A1 ALMS1 ALS2 ALYREF ANAPC16 ANGPTL1 ANKFN1 ANKRD17 ANKRD26 ANKRD33 ANKRD53 ANKRD7 ANP32E ANXA13 ANXA2R AP3B2 AP3M1 APCS APOL4 APOL6 APPBP2 ARB2A ARC ARFGEF3 ARGFX ARHGAP10 ARHGAP18 ARHGAP5 ARHGEF11 ARHGEF26 ARID4B ARMH1 ARMH3 ATF6B ATG14 ATG4D ATG5 ATG7 ATG9B ATP11B ATP2A2 ATP2B1 ATP2B4 ATP8B1 ATP8B4 ATRAID AUH AUNIP B4GALNT3 B4GALNT4 B4GALT3 BAAT BANK1 BBS10 BBS2 BBS4 BCHE BCKDHB BCL9 BDH1 BDP1 BICD1 BIVM BLOC1S3 BMERB1 BMF BMP2 BMP5 BMP6 BMP8B BNIP1 BORCS5 BTAF1 BTBD9 BTK BUB3 C10orf67 C10orf88 C11orf71 C16orf78 C1GALT1 C2CD5 C3orf70 C5orf15 C5orf22 CABP1 CACNB2 CALB1 CAMK1 CAMK2D CAND2 CARS2 CARTPT CATSPERG CAV3 CC2D2B CCDC141 CCDC149 CCDC150 CCDC167 CCDC77 CCK CCL21 CCNA1 CCNG1 CCNJL CD164L2 CD200R1 CD22 CD33 CDC14B CDC20B CDC42SE2 CDC50B CDC73 CDCA7L CDH19 CDH9 CDK17 CDKL4 CEACAM16 CELA1 CENPF CENPK CENPV CEP128 CEP192 CEP20 CEP350 CEP41 CEP57L1 CEPT1 CERKL CERS4 CFAP251 CFAP54 CFTR CGRRF1 CH25H CHAF1B CHD2 CHEK2 CHIC2 CHMP1B CHRNA6 CHURC1 CILK1 CIRSR CLASP2 CLDN3 CLDN4 CLEC1B CLEC3B CLEC4E CLEC5A CLINT1 CLNK CLSTN2 CMSS1 CNNM2 CNOT2 CNTN1 CNTN3 COL11A1 COL1A2 COL8A1 COPZ2 COX17 CPA5 CPEB3 CPN1 CPN2 CPT1C CPVL CPXCR1 CRB1 CREG1 CRISPLD1 CROCC CRP CRTC3 CRY1 CRYGN CSNK1E CSRNP3 CTNNAL1 CTTN CTTNBP2 CTXN2 CXCR5 CYB5A CYTH2 DAAM1 DACH2 DAD1 DAO DBF4 DBX2 DCTPP1 DDX46 DEFB112 DEFB126 DEGS1 DENND2A DENND2B DENND2D DENND4C DEPDC1B DGCR6 DGKD DHRS11 DHX33 DIO2 DIPK1A DIRAS2 DKKL1 DLGAP1 DMAP1 DNAAF9 DNAH12 DNAJC17 DNAJC4 DNAL4 DOC2B DPEP1 DPF1 DPM1 DPYSL2 DRC7 DRC8 DSCC1 DSPP DTNA DUOX2 DUSP22 DZIP3 ECEL1 ECI2 ECSIT EDARADD EDN1 EDNRA EDNRB EEA1 EFCAB8 EFCC1 EFEMP1 EFHC2 EFNA1 EHD3 EIF3H EIF4E ELAPOR2 ELK4 ELL2 ELOVL6 ELOVL7 EMC3 ENGASE ENTPD6 EPHA2 EPHA5 EPHA8 EPRS1 ERBB2 ESR1 ETFB EVL EXOC4 EXOSC10 EYA1 F11 F7 FAM107A FAM114A2 FAM177A1 FAM187B FAM204A FAM20A FANCL FBF1 FBLL1 FBN2 FBN3 FBXL2 FBXL4 FBXO15 FCER1A FDPS FEZ2 FEZF2 FGD6 FGF12 FGF13 FGF8 FGGY FIGN FKBP2 FNDC3B FNIP2 FOXO3 FTMT FXYD7 FYB1 FZD1 FZD8 GABRA1 GAREM1 GASK1B GCNT3 GDE1 GDF9 GFOD1 GFRAL GIGYF2 GIMAP1 GIMAP8 GIPC2 GLB1 GLOD5 GLRB GNA11 GNAI1 GNAT3 GORAB GOSR1 GPATCH1 GPR135 GPR141 GPR65 GPR85 GPRC5B GRAMD1C GRIA1 GRIK1 GRIK2 GRIN2B GRIN2D GRM3 GRM7 GSTA3 GXYLT2 GYS2 HADH HAPLN1 HAUS2 HBB HBS1L HCK HDAC11 HDX HECTD2 HERC3 HFE HIP1R HK2 HMCN1 HMGA2 HMGCL HMGCR HOPX HOXB13 HOXD8 HPSE HSDL2 IARS2 ID2 IDNK IFI27L2 IFNG IFNGR2 IFT81 IGFL2 IL12B IL12RB1 IL18 IL27RA IL34 INPP5B INSIG2 INTS5 IQCF1 IQGAP2 IREB2 ITGA4 ITPKB IZUMO1 JADE1 JCAD JKAMP KARS1 KBTBD12 KBTBD2 KCNA7 KCNC2 KCNE1 KCNJ2 KCNK2 KCNV1 KCTD1 KDM1B KDM7A KDR KHDRBS2 KIAA0586 KIAA0825 KIAA1549L KIF2A KIF2B KIF5A KIN KLF10 KLF3 KLHL13 KLHL5 KNL1 KPNA1 KRTAP25-1 KRTAP3-2 KRTAP5-7 L3MBTL3 LAMA2 LAMB1 LCN9 LCTL LEMD3 LHX4 LIFR LILRA3 LILRB2 LIN28B LIPH LLGL1 LMBR1 LMBRD1 LMO7 LMOD2 LNX2 LONP2 LPAR4 LPXN LRAT LRBA LRFN5 LRP1 LRP12 LRP6 LRRC28 LRRC30 LRRC3B LRRC45 LRRC4B LRRC55 LRRN1 LRRTM3 LSM11 LSMEM1 LTA LTC4S LTN1 LYLDT1 LYPD6 MAD2L1 MAGED1 MAGI3 MAN2A1 MAP1LC3B2 MAP2K1 MAP3K1 MAP3K14 MAPKAP1 MAPKAPK5 MAPRE3 MARCHF6 MARCKS MARVELD2 MAST2 MAT1A MATCAP2 MBL2 MC2R MCHR2 MCM8 MEF2A MEFV MEIS1 METTL4 MFSD1 MFSD6L MGAT4C MIEF2 MIER2 MINDY2 MKLN1 MKNK1 MMP1 MMP10 MND1 MOB4 MON2 MPDZ MPZL1 MROH2B MRPL19 MRPL2 MRPL32 MRPS27 MRPS9 MSC MSS51 MT1X MT2A MTHFS MTM1 MTMR12 MTOR MTPAP MTREX MTUS1 MUC6 MYH15 MYLK MYLK4 MYO18A MYO1H MYOCD MYOT MYOZ1 N4BP1 NAA11 NAA35 NAALAD2 NADK2 NADSYN1 NALCN NCEH1 NCKAP1L NCOA1 NCOA5 NDFIP1 NDUFA3 NDUFS5 NEDD9 NEGR1 NELFA NEU3 NEUROD2 NF1 NIPSNAP3A NME8 NMNAT2 NOL12 NOX4 NPHP1 NPR3 NQO1 NRXN1 NT5C1B NT5DC1 NT5E NTMT1 NTMT2 NTS NUDT3 NUMA1 NUP188 NUP210L NUP62 NVL ODAD2 ODAM ODF1 OLIG1 OPHN1 OPN5 OPRD1 OPRK1 OR13C9 OR1E1 OR2A12 OR2A5 OR2B11 OR4N5 OR52M1 OR5A2 OR5J2 OR6C75 OR6C76 OR9A4 OR9G4 ORC4 OSR1 OTUD3 OTUD4 OTUD7B PAM PARD3B PAWR PCDH9 PCSK5 PDCD6IP PDIA6 PDK4 PEG10 PELI3 PHKA2 PIANP PIEZO1 PIGP PIGZ PIK3CB PIK3R3 PKHD1 PKHD1L1 PKIA PKN1 PLA2G1B PLA2G4C PLAG1 PLCB1 PLCH1 PLCXD2 PLCZ1 PLEKHF1 PLEKHS1 PLLP PLPP3 PLPPR5 PMPCA PNLIPRP3 PNN PNPLA8 POF1B POLR1B POLR3A POMP PON2 POU4F1 POU5F1B POU6F2 PPM1D PPM1J PPM1L PPP1R12A PPP1R12B PPP3R1 PPP6R3 PRCP PRDM1 PRDM11 PRDM13 PRG4 PRIM2 PRKACB PRKCB PRKD1 PROKR2 PROP1 PRR15 PRR3 PRRG2 PRTG PSMC2 PSMD14 PSPC1 PTBP2 PTGDR PTGFRN PTK7 PTPN2 PTTG1 PUM3 PXDC1 PYCARD PYM1 QNG1 QPCT QRICH1 QTRT2 R3HDM2 RAB11FIP2 RAB11FIP5 RAB3GAP2 RAB6A RAB8B RABGAP1L RABL2A RABL3 RAD18 RAD23A RANBP3L RASAL2 RASL11A RASSF6 RASSF8 RBM34 RBMS2 RC3H2 RECQL4 REL RELN REM2 RESF1 REV3L RFC1 RFPL4A RFWD3 RGL1 RGS21 RGS7BP RGSL1 RHCG RHEB RHOBTB3 RHOJ RIMS1 RIPPLY2 RIPPLY3 RIT2 RMDN3 RNASET2 RNF11 RNF144B ROBO2 ROR1 RPGRIP1L RPL35 RPS6KA5 RRP36 RSPO2 RSRC1 RTL8B RTN3 RUFY3 SACK1H SALL4 SAMD12 SAP18 SAR1A SART3 SATB1 SDAD1 SDC4 SDCCAG8 SDHA SDHD SEC23A SEC31A SEC61G SELENOK SELENOO SEMA4A SEMA6A SERPINB4 SERPINB5 SETMAR SEZ6L2 SGCZ SGF29 SGK3 SGTB SH3BP5L SH3GL2 SH3GL3 SH3RF2 SHKBP1 SHLD1 SHOC1 SIM1 SIX3 SKA1 SKIC3 SLAMF6 SLC10A5 SLC10A7 SLC12A6 SLC14A2 SLC16A10 SLC16A9 SLC1A2 SLC22A15 SLC22A24 SLC23A2 SLC25A30 SLC25A38 SLC2A12 SLC2A14 SLC30A7 SLC30A9 SLC35A1 SLC35A4 SLC35D2 SLC35F1 SLC60A1 SLCO1B1 SLCO1B3 SLCO1C1 SLCO6A1 SLK SMAD1 SMARCA2 SMARCC1 SMCO4 SMUG1 SNAP29 SNCA SNN SNPH SNTN SNX1 SNX7 SOCS4 SORCS1 SORT1 SOX8 SOX9 SP140L SP7 SPAG9 SPDYA SPINK13 SPINK9 SPIRE1 SPMIP2 SPMIP9 SPP1 SPPL2A SPPL3 SPRR2E SPRY3 SRBD1 SRI SSBP2 SSH2 ST6GALNAC3 ST6GALNAC4 ST6GALNAC5 ST7 STAG2 STAMBP STARD3 STAT5B STC1 STIP1 STMN2 STN1 STRBP STRN3 STS STX7 STXBP5L SULT1B1 SULT6B1 SVEP1 SVIL SYNCRIP SYNDIG1 SYNPO SYVN1 TADA2A TAF1C TARS2 TASL TBC1D1 TBC1D21 TBC1D31 TBC1D8 TCAIM TCEANC TCERG1 TCF12 TCF7L2 TCP11L2 TCTN2 TECTB TERF2 TERF2IP THAP8 THBS1 THBS2 TIA1 TIFA TIMM9 TLR2 TLR5 TM4SF4 TMCO5A TMED2 TMEM135 TMEM163 TMEM17 TMEM170B TMEM175 TMEM176A TMEM187 TMEM243 TMEM244 TMF1 TMPO TNFSF12 TNRC6A TOX TP53 TP53AIP1 TPK1 TPRG1 TPST2 TRAPPC6A TRAPPC9 TRHR TRIB2 TRIM27 TRPC4 TRPC6 TRPV4 TRRAP TSC22D3 TSHR TSKS TSKU TSN TSPAN16 TSPAN4 TSPAN5 TTC29 TTLL1 TTLL13 TTPA TULP3 TULP4 TUSC1 TUSC3 TXNDC8 TXNL1 TYRO3 UBA3 UBA5 UBALD2 UBASH3B UBE2B UBE2E2 UBR1 UCHL3 UGT2B10 UGT8 UQCRHL URB2 USP15 USP20 USP25 USP39 USP42 UTP23 UVRAG VASP VBP1 VGLL4 VPREB1 VPS13A VPS35 VPS4A VPS54 VSTM5 VWA8 WARS2 WASL WDFY3 WDPCP WDR35 WDR47 WDR70 WDR82 WDR93 WFS1 WIPI1 WIPI2 WSCD2 WWC3 XCL2 XIRP1 XKR3 YAP1 YEATS2 ZBBX ZBTB14 ZBTB37 ZBTB44 ZC3H13 ZDHHC20 ZFAND3 ZFAND6 ZFP3 ZFP90 ZFPM2 ZFR ZIC1 ZIM3 ZMYND11 ZMYND15 ZNF107 ZNF140 ZNF19 ZNF217 ZNF227 ZNF280D ZNF384 ZNF404 ZNF446 ZNF569 ZNF597 ZNF625 ZNF649 ZNF687 ZNF695 ZNF732 ZNF780B ZNF789 ZNF804A ZNF839 ZNF92 ZRANB3 ZUP1 ZW10

Column: supp_gkt658_nar-00868-x-2013-File012.xls-genes-Unnamed_2
Caption: Supplementary Data
Genes (1414): AATF ABCA13 ABCA4 ABCB1 ABCC1 ABCC5 ABHD2 ABHD6 ABL1 ABLIM1 ABLIM2 ABO ABTB3 ACADSB ACOX3 ACOXL ACTG1 ACTL8 ACTR3B ACTRT2 ACVRL1 ADA2 ADAM12 ADAMTS13 ADAMTS9 ADAMTSL1 ADCY10 ADCY7 ADCY8 ADCYAP1R1 ADGRA3 ADGRB3 ADGRD1 ADK ADRA1D ADRA2C ADTRP AFF3 AFG1L AGBL4 AGK AGPAT3 AHRR AICDA AIFM3 AIG1 AIRE AK8 AKAP10 AKAP13 AKAP6 AKR1B1 ALDH18A1 ALDH1A1 ALDH2 ALDH3A2 ALDOA ALG14 ALK AMIGO2 ANKHD1-EIF4EBP3 ANKRD11 ANKRD30BL ANKRD52 ANKS3 ANO6 ANTXR1 AOPEP AP1M2 AP4E1 AP5M1 APBA1 APC APC2 APCDD1L APOA1 APP AQP9 ARAP2 ARF3 ARFGEF2 ARHGAP12 ARHGAP24 ARHGAP28 ARHGAP29 ARHGAP35 ARHGEF10L ARHGEF28 ARHGEF3 ARHGEF7 ARID3A ARID3B ARIH2 ARK2C ARL15 ARL6IP5 ARMCX1 ARRDC4 ASAP1 ASH1L ASPNAT ASS1 ASTN1 ASXL1 ATF1 ATF6 ATG10 ATG101 ATL2 ATP10A ATP11A ATP2B2 ATP2B3 ATP4B ATP5F1B ATP5ME ATP5PO ATP6V0D1 ATP6V1H ATP8A2 ATXN1 AUTS2 AXIN2 B3GNT2 BABAM2 BAHCC1 BAIAP2 BARHL2 BBS9 BCAS4 BCAT1 BCL2 BCL3 BEAN1 BHLHE40 BICD2 BICDL1 BICRA BID BIRC3 BIRC6 BLM BLOC1S4 BMPR1B BNC2 BNIP5 BORCS7 BPIFB1 BRD4 BSG C15orf61 C17orf78 C1QL4 C5 C9 C9orf50 CA10 CA2 CABLES1 CABP7 CACNA1B CACNA1C CACNA1D CACNA1G CACNA1H CACNA2D3 CADM1 CADM2 CADM3 CADPS2 CALB2 CALN1 CAMK1D CAMK2B CAMSAP1 CAPG CAPN5 CAPN8 CAPRIN2 CAPZB CARD14 CARD19 CARD9 CARHSP1 CASKIN2 CBX6 CCDC124 CCDC152 CCDC171 CCDC198 CCDC33 CCDC38 CCDC40 CCDC57 CCDC83 CCDC88B CCDC91 CCL1 CCL28 CCNE1 CCNT1 CD80 CD83 CDC16 CDC42EP1 CDC5L CDCP1 CDH12 CDH13 CDH16 CDH18 CDH23 CDHR2 CDK12 CDK14 CDK5RAP2 CDK8 CDK9 CDKN1A CDON CDV3 CELF4 CELF5 CELSR3 CENPN CERT1 CFAP20 CFAP20DC CFAP299 CFAP77 CFAP95 CHCHD6 CHIT1 CHKA CHMP4B CHMP6 CHN2 CHRM3 CHRNA9 CHST9 CIB1 CIB4 CIBAR2 CIROZ CISH CKAP4 CLASP1 CLDN10 CLEC16A CLIP2 CLK2 CLK3 CLN3 CLN6 CLOCK CLVS1 CLVS2 CMAS CMIP CMTM7 CMTR2 CNGB1 CNIH3 CNTN5 CNTNAP2 COA7 COL15A1 COL16A1 COL18A1 COL23A1 COL26A1 COL27A1 COL4A1 COL6A6 COLEC11 COMMD1 COMT COPS5 CORO1A CORO2B COX7A2L CPAMD8 CPEB2 CPED1 CPLX1 CPLX2 CPNE4 CPNE9 CPPED1 CPT1A CRADD CRAT CREB5 CREM CRHR1 CRHR2 CRYAB CSF1R CSMD1 CSMD3 CSNK2A1 CTCFL CTDP1 CTDSP2 CTH CTIF CTNNA2 CTNNA3 CTNNBL1 CTNND2 CTPS1 CTU1 CWC27 CYB5R4 CYLC2 CYP2J2 CYP2W1 CYP7B1 CYRIB DAB1 DACT1 DACT3 DAND5 DBN1 DCAF12 DCAKD DCC DCLK2 DDR2 DDX11 DDX18 DDX31 DECR1 DENND1B DGCR2 DGKI DHCR24 DHRS7 DHX58 DIAPH3 DIP2A DISP3 DLGAP3 DLGAP4 DLK1 DMRTA1 DMRTB1 DNAH10 DNAH14 DNAH8 DNAI7 DNAJA2 DNAJC21 DNAJC5B DNM1 DNM2 DNM3 DNMT3A DOCK1 DOCK9 DOK6 DOLPP1 DOP1B DPP10 DPP6 DPP8 DRAM1 DSP DST DUSP16 DUSP9 DYNC1I1 DYNC2H1 DYNC2I2 DYNLRB2 ECE1 ECH1 EEF1A1 EFCAB11 EFNA3 EGFL7 EGFLAM EGLN1 EHD2 EHMT1 EIF4ENIF1 ELAPOR1 ELAVL4 ELF3 ELFN2 ELOVL5 ELP1 EML6 ENDOD1 ENG ENOSF1 ENPEP ENPP5 EOMES EPB41L1 EPB41L3 EPHA10 EPHA3 EPHA6 EPHA7 EPHB1 EPM2A EPM2AIP1 ERC1 ERC2 ERGIC1 ERP44 EVI5 EXOC5 EXOC6B EXT1 EXTL1 EYA4 EYS EZH2 FAM110A FAM174B FAM193A FAM194C FAM20B FAM216B FAM222A FAM24A FAM53A FAM76A FAM89A FANCC FARP1 FBXL17 FBXL3 FBXL7 FBXO31 FBXO40 FCN2 FGF10 FGF14 FGF21 FGFR4 FGFRL1 FHIT FHOD3 FIBCD1 FKBP4 FLYWCH2 FMN2 FMNL2 FOXB1 FOXN3 FOXP1 FPGS FRMD3 FRMD4B FRMD5 FRS2 FRYL FSCN1 FTCD FTH1 FURIN FXN FXYD6 GAB2 GABBR2 GABRG2 GABRG3 GALC GALNT13 GALNT2 GALNT9 GALR3 GARNL3 GARRE1 GAS6 GBE1 GBF1 GBGT1 GCN1 GCNT1 GCOM1 GGTA1 GGTLC2 GK5 GLB1L3 GLI2 GLI3 GLIPR1 GLIPR2 GLRA1 GLRX3 GMFG GNAZ GNE GNG8 GNPDA1 GOLGA1 GOLGA6B GOLPH3 GPC5 GPC6 GPR179 GPR50 GPR6 GRAMD2B GRB10 GRIA2 GRID1 GRID2 GRIN2A GRIN3A GRK2 GRM1 GRM8 GSC GSN GTF2IRD1 GUCA1C GUCY1A2 H1-0 H2BC12 HAPLN2 HAS1 HCN1 HCN4 HDAC4 HDAC5 HECW1 HES1 HFM1 HIBADH HIP1 HIPK2 HK1 HLCS HLX HNF4A HOMER2 HOMER3 HOXA13 HOXC4 HPSE2 HRH2 HRH4 HS6ST3 HSD17B3 HSD17B4 HSDL1 HSFX1 HSPA9 HTR4 HTR5A HTT HYDIN ICE1 IDS IER5L IFFO2 IFT74 IGDCC4 IGFN1 IGLL1 IGSF21 IL10 IL2RB IL7R IMMP2L ING1 INPP5A INSM2 INTS14 INTU IPPK IQCH IQCJ IRAG1 IRGC IRS2 IRX1 ISL1 ITGA6 ITGA9 ITGB2 ITGBL1 ITPK1 ITPR2 ITPR3 JAKMIP3 JARID2 JPH4 KANSL1 KCMF1 KCNB2 KCND2 KCNG1 KCNH7 KCNIP3 KCNIP4 KCNMA1 KCNMB2 KCNN1 KCNN4 KCNQ5 KCNT1 KCNT2 KCTD15 KCTD2 KDELR1 KIAA0232 KIAA0319 KIF12 KIF23 KIF26B KIF5C KIF9 KIRREL1 KIRREL3 KLF12 KLF4 KLF6 KLHL22 KLHL31 KLHL36 KLHL42 KLK15 KLRG2 KMT2E KMT5A KNSTRN KPNB1 KRT18 KRT7 L1CAM LAMA4 LAMC1 LAMC2 LAMC3 LAMP1 LARGE1 LARP6 LATS2 LCN12 LCN6 LDAH LDLRAD3 LGALS7 LHX2 LHX3 LIG1 LILRB4 LIMA1 LIMS2 LIN28A LINGO1 LIPN LMF1 LMNA LMTK3 LOXL4 LPIN1 LPP LRIG1 LRIG2 LRIG3 LRP1B LRPAP1 LRPPRC LRRC2 LRRC49 LRRC74A LRRC75A LRRK2 LRRTM4 LRSAM1 LSAMP LSM14A LSR LTBP1 LYRM4 LYZL4 MACF1 MACROH2A2 MAD1L1 MAEA MAF MAGI1 MAGI2 MAML3 MAMLD1 MAN1C1 MAP1LC3C MAP2K3 MAP2K4 MAP2K5 MAP3K15 MAP3K7 MAP4 MAPK1 MAPK13 MAPK6 MAPK8IP2 MAPRE2 MARCHF11 MARCHF5 MARK4 MAS1 MB MBD5 MBNL2 MCF2L MCF2L2 MDGA2 ME1 ME3 MED9 MEF2D MEGF10 MEGF11 MELK MEOX1 METAP1D MEX3B MGA MGAT5B MGRN1 MICAL3 MICALL1 MIGA2 MITF MKNK2 MKRN3 MKX MLLT3 MMP16 MN1 MNAT1 MORC1 MPI MPRIP MRM1 MRNIP MRPL13 MRPL4 MRPL48 MRPL57 MRPS24 MRRF MRTFB MSANTD4 MT3 MT4 MTCL1 MTSS1 MTURN MTX3 MUSK MVB12B MYADM MYC MYD88 MYL10 MYL3 MYO10 MYO16 MYO1D MYO1E MYO5A MYO5B MYO9B MYOM1 MYPOP MYRIP NAALADL2 NAIF1 NALF1 NANOS2 NAV3 NAXD NBAS NBEA NBPF3 NCAM1 NCLN NCOA3 NCOR2 NCS1 NDRG4 NDUFC1 NDUFS7 NEBL NECTIN3 NELL2 NEO1 NEURL1 NEUROD4 NFATC2 NFATC2IP NFIB NFKBIA NHLRC2 NHSL3 NIBAN2 NID2 NIN NINJ2 NIPA2 NKAIN2 NKAIN3 NKD1 NKTR NLGN1 NME4 NOAZFP NOM1 NOS1 NOSTRIN NOTCH1 NOTCH2 NOX5 NOXA1 NPAS3 NPAS4 NPHS1 NPPB NPR1 NPTX1 NPTX2 NR0B2 NR1D2 NR4A3 NR5A1 NRDE2 NRF1 NRG3 NRIP1 NRSN2 NTM NTN1 NTNG2 NTRK2 NTRK3 NUDT19 NUP155 NUP210 NUP93 NWD1 NXPH1 OCA2 OCLN OGDH OLFM1 OLFM3 OLFML2A OLIG3 OR8U8 OSBPL10 OSBPL6 OSBPL7 OTOL1 OTUD7A OXR1 PAK4 PALM PAPPA PARD6B PARN PAX1 PAX5 PBX3 PBXIP1 PCBP3 PCCA PCDH15 PCDH7 PCSK2 PDE11A PDE4B PDE4D PDE6B PDE7A PDE7B PDE8B PDE9A PDIA5 PDS5A PDZD2 PDZRN3 PDZRN4 PELO PEPD PEX5L PFKFB3 PFKL PGPEP1 PHACTR1 PHACTR2 PHF19 PHF21A PHKB PIF1 PIGG PIK3C3 PIK3R1 PIP5K1B PITPNM3 PKD1L1 PKD2L2 PKDCC PKN3 PKNOX1 PLA2G4F PLCB4 PLCD3 PLCE1 PLCL2 PLCXD3 PLEKHA5 PLEKHG4B PLEKHM2 PLIN5 PLK2 PLPP4 PLXDC2 PLXNA2 PLXNA4 PLXNC1 PMF1 PNCK PNPLA1 PNPLA6 PNPLA7 POC5 PODXL POLD1 POLM POLR3G POMC POMGNT2 POR POU3F1 PPARA PPEF2 PPIA PPM1F PPM1H PPP1R1B PPP1R26 PRCD PRDM10 PRKACA PRKAG2 PRKCE PRKDC PRKG1 PRKN PRLR PRMT2IP PRMT8 PROC PROK2 PROSER2 PROSER3 PROX1 PRSS23 PRUNE2 PSG8 PSMB7 PTBP3 PTF1A PTGDS PTGIR PTPN1 PTPN14 PTPN6 PTPRG PTPRH PTPRK PTPRM PTPRS PTPRT PUM1 PURB PWWP2B PXDNL PYY QSOX2 RAB19 RAB20 RAB28 RAB37 RAB3C RAD54L2 RADIL RAI14 RALGPS2 RALYL RANBP3 RAP1GAP RASA3 RASGRF1 RBFOX1 RBFOX3 RBM19 RBM20 RBM33 RBMS3 REEP1 RELB RELL1 REXO1 RGL3 RGS12 RGS4 RGS7 RHOBTB1 RHOV RILP RIN3 RIPOR3 RMDN1 RMI2 RNASEH1 RNF144A RNF150 RNF180 RNF19A RNF213 RNF220 RNF4 RNGTT ROBO1 ROPN1L ROR2 RORB RPH3A RPS11 RPS6KA2 RPTOR RRBP1 RREB1 RSL24D1 RSPO4 RTBDN RTTN RUFY1 RXRA RXRG RYR1 RYR3 S100P S1PR3 SACK1A SACS SARDH SBK1 SCAF11 SCAP SCARB1 SCN10A SCN4A SCRT2 SDK1 SDK2 SEC16A SEC63 SEL1L2 SEMA3D SEMA4B SEMA4D SEMA6C SEMA6D SEMA7A SENP6 SERINC5 SERPINB7 SERPINI1 SEZ6L SFMBT1 SFN SFRP1 SH2D6 SH3GLB2 SHANK2 SHB SHQ1 SHTN1 SIGLEC6 SIK1 SIL1 SIPA1L3 SIRPA SLC10A2 SLC12A7 SLC13A4 SLC15A1 SLC22A11 SLC22A8 SLC24A2 SLC25A4 SLC25A42 SLC2A13 SLC2A9 SLC30A10 SLC35F3 SLC35F5 SLC36A1 SLC37A3 SLC38A4 SLC39A11 SLC3A2 SLC41A3 SLC43A2 SLC44A1 SLC44A5 SLC47A1 SLC4A11 SLC4A7 SLC5A1 SLC61A1 SLC7A9 SLC9A9 SLC9C1 SLCO1A2 SLITRK1 SLMAP SLX9 SMAD6 SMARCD2 SMARCE1 SMC2 SMYD3 SNAP25 SNAPC1 SNCAIP SNRK SNRPD1 SNTG1 SNTG2 SNUPN SNX13 SNX16 SNX29 SNX30 SNX31 SNX9 SOCS3 SOCS7 SORBS1 SORCS3 SOX17 SOX5 SPACA1 SPATA12 SPATA16 SPATA17 SPATA31F1 SPATA7 SPDEF SPIDR SPOCK2 SPRED2 SPTBN4 SPTLC1 SRCIN1 SRGAP3 SRSF8 SS18 SSBP3 SSPN SST ST13 ST6GAL1 ST8SIA1 ST8SIA5 STAG1 STAR STK10 STK11 STK24 STK3 STK32C STK40 STRIP2 STT3B STUB1 STX18 STX2 SUFU SULF2 SURF6 SV2B SVOPL SYK SYN2 SYNE2 SYNPR SYT10 SYT13 SYT7 TAC4 TAF8 TAFA1 TAFA2 TAMM41 TANGO2 TBC1D2 TBC1D4 TBC1D5 TBL1XR1 TBX1 TBX3 TCAF1 TCF20 TECRL TENM2 TENM4 TENT4A TESC TESK2 TEX19 TEX264 TFEC TFRC TGFBR2 TGFBR3 TGIF1 THEM4 THNSL2 THSD4 TIAM1 TIAM2 TIMP2 TIMP3 TJP2 TLE1 TLE5 TLR4 TMC1 TMCO4 TMEFF1 TMEM106A TMEM117 TMEM132D TMEM143 TMEM158 TMEM252 TMEM255B TMEM268 TMEM67 TMEM94 TMOD3 TMPRSS2 TMPRSS5 TMPRSS9 TMTC4 TNFAIP3 TNFRSF19 TNFSF13B TNFSF8 TNIP2 TNNI2 TNNT1 TNPO1 TNPO3 TNRC18 TNS3 TOMM6 TOP1 TOP6BL TOPAZ1 TOX2 TP53INP2 TPPP TPRA1 TRAF3IP2 TRAPPC10 TRARG1 TRDN TRERF1 TRIM24 TRIM55 TRIM69 TRIO TRPM3 TRPM6 TRUB2 TSC1 TSHZ2 TSPAN11 TSPAN18 TTC16 TTC32 TTC39B TTC39C TTC7A TTC7B TTLL11 TTLL7 TUBA1C TULP2 TUT7 TXNDC11 TXNDC16 TXNDC2 UAP1 UBAC2 UBAP2 UBE2D2 UBE2E3 UBE2H UBE2L3 UBE2V2 UBL7 UBXN2A UBXN6 UCP2 UGGT1 UGGT2 ULK4 UNC13A UNC13B UNC45A UNC5A UNC5B UQCC1 UQCR10 UQCRFS1 UROC1 USH2A USP35 UST UTRN VAC14 VAPA VAV3 VEPH1 VMA21 VMA22 VOPP1 VPS26C VPS33B VPS41 VPS8 VRK3 VWA5B1 VWC2 WDR38 WDR41 WDR48 WDR72 WDR88 WDTC1 WHRN WNK2 WWP2 XKR6 XKR7 XPO6 XPR1 XRN1 XXYLT1 XYLT1 YIPF5 YJU2 ZBTB10 ZBTB17 ZBTB20 ZBTB49 ZBTB7B ZC3H12D ZC3H18 ZC3HAV1 ZC3HC1 ZCCHC2 ZCCHC7 ZDHHC19 ZEB2 ZFHX3 ZFP36L1 ZFP36L2 ZFP69B ZFP92 ZIC2 ZIC5 ZMIZ1 ZMYM2 ZMYM4 ZMYND8 ZNF169 ZNF254 ZNF275 ZNF385D ZNF407 ZNF420 ZNF423 ZNF429 ZNF536 ZNF554 ZNF618 ZNF621 ZNF622 ZNF678 ZNF703 ZNF704 ZNF778 ZNF835 ZPBP ZPLD1 ZRANB1 ZSWIM3 ZZEF1

Column: supp_gkt658_nar-00868-x-2013-File013.xls-Effect_of_SF-1_dosage-Unnamed_0
Caption: Supplementary Data
Genes (9): CHRNB2 CPNE4 CYP19A1 CYP21A2 GLRA2 GNRHR SPINK5 SYP XKR7

Column: supp_gkt658_nar-00868-x-2013-File013.xls-Effect_of_SF-1_dosage-Unnamed_1
Caption: Supplementary Data
Genes (17): ACTL6B CACNG2 CHGA CHGB CPLX2 GPR19 HPCA L1CAM MARCHF11 MMP24 PTPRN RUNDC3A SCG2 SCG3 SEZ6 SLC7A14 UNC13A

Column: supp_gkt658_nar-00868-x-2013-File013.xls-Effect_of_SF-1_dosage-Unnamed_2
Caption: Supplementary Data
Genes (10): CALB1 GLRA1 INA KCNC2 NRSN1 RAB39A SEZ6L SNAP25 ST8SIA3 TNR

Column: supp_gkt658_nar-00868-x-2013-File013.xls-Common_target_genes-Unnamed_0
Caption: Supplementary Data
Genes (6): CACNG2 CYP19A1 CYP21A2 GNRHR MARCHF11 SCG3

Column: supp_gkt658_nar-00868-x-2013-File009.xls-SF-1_overexpression-Unnamed_0
Caption: Supplementary Data
Genes (84): ABCB4 ADAMTS9 ADAMTSL1 ASCL1 BHLHE40 BHLHE41 BRINP2 BTG3 CACNA1C CADPS CALB1 CAP2 CHL1 COL15A1 COL4A3 COL4A4 COXFA4L3 CPVL CXCR4 CYP19A1 CYSTM1 DACH1 DUSP6 EDNRA EPS8 ETV1 FLRT3 FRY GAD1 GJB2 ID3 IGFBP5 IGFBP7 IL1R2 INHBA IQGAP2 ITGA1 KCNJ8 LAMA3 LAPTM4B LRATD1 LRRC17 LRRC3B MT3 OSBPL10 P3H2 PCDH20 PCOLCE2 PDE4B PDGFD PDK4 PELO PHLDA1 PHLDB2 PLK2 PPM1L PRKAA2 RBMS3 RGS5 RHOJ ROR1 S100A4 SCGB1D2 SERINC5 SHOC1 SLAIN1 SLC12A1 SLC17A5 SLC35F1 SLC44A1 SLC47A1 SLC7A8 SPINK13 SYT11 TCERG1L TFPI2 THSD4 TMEM163 TMT1B TMTC1 TNFRSF19 TRPC5OS TSPAN12 VEGFC

Column: supp_gkt658_nar-00868-x-2013-File009.xls-SF-1_overexpression-Unnamed_5
Caption: Supplementary Data
Genes (173): AADAC AAMDC ABCA5 ABCG1 ACKR1 ADARB1 ADRB2 ALLC AMIGO2 ANKRD18A ANKRD45 APOA1 ARHGAP26 ARHGAP6 ATP1B1 ATP4A ATP7B AUTS2 AXL BEAN1 BMP6 C11orf96 C2CD2 C3orf80 CA4 CADM3 CATSPERT CCM2L CCNJL CDH22 CDR2L CELF4 CITED2 COL11A1 COL18A1 COL22A1 CTSV CYP26B1 CYP3A7 CYP3A7-CYP3A51P DAAM2 DHRS2 DMKN DUSP2 EFNB2 ELOVL3 EML1 EPHB1 ERFE ERMP1 FATE1 FBLN1 FBN2 FGD4 FGFR4 FITM1 FOXC1 FOXD1 FOXO4 FRAS1 FXYD6 GALNT18 GATA3 GCNA GJA3 GPR83 GRAMD1B GRIA3 GRIK1 HAVCR2 HEG1 HES6 HIP1 HIVEP3 HLA-DMB HOXB2 HS6ST2 HSD11B2 HSPB7 IKBKE INSM1 KAZN KCNMB4 KDM7A KIT KLF13 KLHL29 LAIR2 LIFR LPAR1 LY75 MAD1L1 MATN3 MED12 MMRN2 MN1 MTCL1 MTSS2 MYH6 NECTIN3 NEXMIF NIPAL2 NME7 NRP1 NUDT11 NXN OAF OLFML2B PEX11A PJA1 PLIN1 PLP1 PLXNB2 PPP2R5A PRIMA1 PRKCD PRKG1 PROSER2 PRSS23 PSD2 PSTPIP1 PTPN7 PTPRZ1 RAB31 RASA3 RASGEF1A RASSF5 RFLNB RIN2 RPRML SCEL SCGB2A1 SEPTIN4 SFXN3 SHB SHISAL1 SIAH3 SIK1 SLC16A10 SLC17A7 SLC1A3 SLC31A2 SLIT2 SMAD7 SNTG2 SORBS1 SORL1 SOX6 ST8SIA1 STEAP3 SULF2 TAF4B TENT5B TG TGM2 TMCC3 TMEM178B TMEM200A TMEM272 TMOD1 TNNI3 TP53AIP1 TP53INP2 TRNP1 TSPAN5 TTC9 TUBB2A UMODL1 VAT1L VPREB3 VSIR XKR4 ZNF280B
